Paper: PMC3921136 (part 3 of 4)
Source: Rummagene, which extracts columns of genes from supplementary tables. Genes are given as human symbols even where the study used another organism, and not in the table's order.

Column: CIN-13-2014-021-s001.pdf-117-MAEA
Genes (64): MAMLD1 MAN2C1 MAEL MAGEH1 MAGEA12 MAGEB6 MAGEC3 MAGIX MAL MANBA MAF MAGOH MAK16 MAMDC4 MAGI3 MAG MAFG MAN2B2 MAGED1 MAGEE1 MAGEA4 MAGEA11 MALL NAA35 MAGEF1 MAGI2 MAGEC1 MAGEB2 MAMDC2 MAN1A1 MAN1C1 MAGEC2 MAML3 MAGEB1 MAN2A1 MAN2A2 MAGEL2 MAGEA3 MAGOHB MAGI1 MAGEA9 MALT1 MAGEE2 MAN2B1 MAL2 MAGEB3 MAFF MANBAL MAGEA2B MAN1B1 MAGEA10 MAGED2 MAN1A2 MAF1 MAGEA1 MAGEA6 MAML1 MAK MAFB MAGEB4 MAGEA8 MAGT1 MAFK MAGED4B

Column: CIN-13-2014-021-s001.pdf-118-MANEA
Genes (67): MAPK1IP1L MAP1B MAP3K1 MAP2K5 MAP1LC3A MAPK12 MAPK13 MAP2K6 TAB2 MAPKAPK2 MAP3K13 MAP6 MAPK8 MANSC1 MAP7 MAP1LC3B MAP3K12 TAB1 MAP3K10 MAOB MAP4K2 MAP4K5 MAP2K2 MAP3K3 MAP4K4 MAPKAP1 MAPK9 MAP2K3 MAP4K1 MAP7D2 MAP6D1 MAPKAPK3 MAPK6 MAP3K4 MAP9 MAP2K4 MAP3K15 MAPK8IP2 MAPK10 MAP3K9 MAPK4 MAP3K2 MAPK14 METAP1D MANEAL MAPK3 MAP7D3 MAPK8IP1 MAP3K7 MAP3K8 MAP1A MAP1S MAPK1 MAP2 MAP3K14 MAPK8IP3 MAPK11 TAB3 MAP4 MAOA MAP4K3 MAP3K6 MAPK15 MAP3K5 MAP7D1 MAPK7 MAP3K11

Column: CIN-13-2014-021-s001.pdf-119-MAPKAPK5
Genes (64): MASP1 MAST1 MAPT MBD4 MBTPS1 MAZ MBOAT7 MBD3L2 MAST4 MARCKS MC5R MBD6 MC2R MB MARK3 MARCKSL1 MBIP MCAT MC3R MATN3 MAPRE3 MAST2 MBTPS2 MAPRE1 MBL2 MCC MC1R MAT2B MBOAT2 MARK2 MAS1 MATN1 MBD3L1 MAPRE2 MASTL MARK1 MBNL3 MAX MBD1 LAMTOR3 MARK4 MBTD1 MC4R MATK MATN4 MATR3 MAT1A MCAM MBD3 MBP MBNL1 MARVELD2 MARVELD3 MBNL2 MBD2 MAPKBP1 MARS2 MBD5 MARCO SLC25A51 MASP2 MAT2A MATN2 MAS1L

Column: CIN-13-2014-021-s001.pdf-120-MCCC1
Genes (66): MDM2 MCM5 MCPH1 MED14 MCOLN3 MCOLN1 MED15 MCCC2 MDK MED23 MECP2 MED28 ME3 MCTP1 MDC1 MCFD2 MED12 MCHR2 MED13 MCM9 MCM6 MDH2 MCTS1 MCTP2 MCF2L2 MED10 MED20 MECR MED19 MED27 SAXO6 MCM10 MDN1 MCRS1 MCF2L MED17 MDH1 MED26 MED24 MDFI MED1 MED30 MCL1 MCHR1 MDGA1 MCM4 MCM7 MCM2 MED16 MCOLN2 MDP1 MED22 ME1 MCEE MDM4 MED25 MCM3AP MCM3 MEA1 MCF2 ME2 MED31 MED13L MED21 MDGA2 MCM8

Column: CIN-13-2014-021-s001.pdf-121-MED4
Genes (68): METRNL METTL6 MESD MEGF10 MFAP1 MEOX2 MEGF11 MELK MEST METTL8 MED7 MEGF8 METTL9 MED6 MFAP3 MEP1B METTL16 MED9 MEIS1 MEX3C MET MEF2D MFF TLNRD1 MEX3B MEPCE MFSD1 MFRP METAP2 MEGF6 MEX3D MFAP4 MELTF MFNG TMT1A SLC75A1 NTMT1 EEF1AKMT2 MEF2C METRN MFAP2 METTL17 METTL3 METTL4 MEFV MEMO1 MESP1 TMT1B MFN2 MFAP3L MFN1 METTL15 MEIS2 MEOX1 METTL1 MEI1 MERTK METTL2B MEN1 MEF2A METTL5 MEIS3 MED8 METAP1 MEF2B MFAP5 MFGE8 MEP1A

Column: CIN-13-2014-021-s001.pdf-123-MICA
Genes (65): MLXIP KMT2E MICALL2 MLH3 KMT2A MIF4GD MLNR MKLN1 MLLT6 MKS1 MICAL1 AFDN NIFK HINFP MLF2 RIOX2 MLH1 MLF1 MID1 MID1IP1 MLLT1 MMAB MLLT3 MLPH MRTFA MKNK2 MRTFB MITD1 CENPU MLLT10 MINK1 MIPEP MIP MIER2 MID2 MKX MLANA MICAL3 MKRN2 MKRN1 MLX MLXIPL MLKL MIF MIOX MINPP1 MIXL1 MKI67 MLC1 MIDN MMAA MIER3 MICAL2 MICALL1 MIPOL1 MKNK1 MLEC MICB MIS12 MLYCD MIER1 KMT2C MKKS MLLT11 MLN

Column: CIN-13-2014-021-s001.pdf-124-MMADHC
Genes (71): MMP21 MOB3C MMP3 MMP26 MORN1 MMP13 MOB4 WDR83 MMS19 MOV10 MMEL1 MORF4L1 MMD2 MOB3A MMRN2 MN1 MORN5 MTARC2 MON1A MORC3 MMP12 MMP14 MMP10 MTARC1 MMP11 MOBP MORN3 MNAT1 MOS MOGAT2 MOAP1 MMP15 MMP9 MOCS3 MNX1 MOSPD2 MOB1A MMP28 MOCOS MNS1 MOSPD3 MMP27 MON1B MMP20 MMRN1 MORN4 MOB3B MOSPD1 MMP7 MORC1 MMP23B MOCS2 MND1 MMP2 MMGT1 MNDA MMP19 MMP16 MOB1B MORC4 MMP8 MMP1 MOGAT3 MNT MOCS1 MORF4L2 MMP24 MMP17 MORC2 MME MOG

Column: CIN-13-2014-021-s001.pdf-125-MOXD1
Genes (68): MRPL16 MPPED1 MRPL13 MRFAP1L1 MRC1 MPP7 MRGPRX2 PALS1 MRPL24 MRAP MRPL27 MRGPRD MPPED2 MPHOSPH6 MRM1 MPHOSPH8 MPI MRPL11 MPL MRFAP1 MRPL2 MRC2 MPEG1 MRGPRX4 PRSS38 MRPL1 MRPL28 MPP1 MRGPRF MRGPRX3 MPDZ MPP4 MRAS MPPE1 MRPL22 MRGPRX1 MPST MRPL17 MRPL23 MPHOSPH10 MRPL10 MPZL2 MPV17L MPDU1 MREG MRPL15 MPND MRPL19 MPV17 MRPL21 MRPL57 MPHOSPH9 MPO MRE11 MR1 MRPL14 MRAP2 MRPL12 MRO MPP2 MPZL3 MPZL1 MPG MPZ MPRIP MRPL18 MPP3 MRPL20

Column: CIN-13-2014-021-s001.pdf-126-MRPL3
Genes (77): MRPS18B MRPL33 MRPS24 MRPL54 MRPL47 MSH5 MRPS2 MRPL37 MRPS25 MRPL44 MRPS11 MRPL50 MRPS9 MRPL45 MS4A8 MRPL41 MRPS18A MRPL30 MRPL35 MS4A14 MRPL52 MRPS12 IRAG1 MSC MRRF MRPS23 MRPS34 MRPL43 MS4A6A MRPS30 MRPS15 MRPS27 MRPS26 MRPL32 MRPS16 MRS2 MS4A15 MSH4 MS4A1 MS4A3 MRPS17 MRPS33 MRPL36 MRPL48 MRPS6 MRPS5 MRPS14 MS4A12 MRPL38 MS4A7 MRPL40 MRPL4 MRPS18C MS4A6E MRPL46 MRPS10 MRPS35 MRPS7 MSI1 MRTO4 MSH3 MRPL39 KGD4 MS4A2 MSH6 MRPS22 MRPS28 MRPS31 MRPL9 MRPL53 MRPL42 MS4A4A MRPL51 MSH2 MRPL49 MRPL34 MS4A5

Column: CIN-13-2014-021-s001.pdf-127-MSI2
Genes (66): SMIM3 MST1 MTA1 MTERF3 MTHFS MTMR11 MTG1 MTMR8 MTMR2 MTCH2 MT1M MST1R MTA3 MSMB MSRA MSR1 MSL3 MTMR9 MTHFD2 FAN1 MTAP MTHFR MSTN MTCH1 MTERF2 MT2A TESMIN MT1A MTHFD1L MTNR1B MT1G MTIF2 MTMR12 MTF2 MT1X MSRB2 MTIF3 MTDH MTFR1 MTNR1A MTA2 MTHFD1 MTMR6 MTCP1 MTERF1 MTF1 MTBP MT1F MSI2 MTMR3 MT1H MTMR1 MTO1 MT1E MSN MSX1 MTHFSD MSL2 MSTO1 MTMR14 MTM1 MT4 MT3 MSLN MTFMT MSX2

Column: CIN-13-2014-021-s001.pdf-128-MTP18
Genes (71): MYBBP1A AP5M1 MYCT1 PWWP3B MYH6 MTRF1 MYH4 MYBPC3 MYCBP MVP MTPAP MXD1 MTPN MYBPC2 MYCBP2 MTRR MYH7 MYCL MTTP MUC4 MYEF2 MYH15 COPS9 MX2 MUC15 MUL1 MUC13 MX1 MTUS1 MYEOV MYH1 MYF6 MTSS1 MVK MXRA8 MYBPH MYC MYBL1 MYH10 MUC16 MTRF1L MUS81 MYH7B MYD88 MUC20 MUC1 MTX1 CDHR5 MTR MYH11 MYBPC1 MYBL2 MUTYH MYF5 MVD MYBPHL MUC7 MYH14 MUC2 MYADM MYCBPAP CAVIN4 MXI1 MUC19 MUCL1 MXRA5 MUSK MMUT MXD4 MTX2 MXD3

Column: CIN-13-2014-021-s001.pdf-129-MYH8
Genes (68): MYO7B MYO18B HEMK2 MYOC MYO1D KAT8 N4BP3 MYO15A MYLIP MYO5C MYO3B NAAA N4BP1 MYO1A MYL3 EEF1AKMT1 MYL11 MYT1 MYOD1 MYO15B MYOM3 MYOZ2 MYOZ3 N4BP2L2 MYO1B MYO9A MYRIP MYO1F MYLK KAT6A MYL4 MYL6 MYOM2 MYH9 MYOG MYO19 MZF1 MYO5A N4BP2L1 MYO6 MYLK3 NAALADL1 MYL5 MYO7A MYO1G MYPN MYL1 MYO1C MYOF MYL2 KAT6B NAALAD2 MYO3A MYOZ1 MYO1E MYOM1 MYNN MYOCD MYO10 MYL6B MYO9B MYO18A MYL10 N4BP2 MYL9 MYO16 MYLK2 KAT7

Column: CIN-13-2014-021-s001.pdf-130-NAB1
Genes (63): NAPB NAT8 NCALD NBPF3 NBN NAGS NARS1 NAV2 NADSYN1 NCAM1 NCAPD2 NAF1 NAA15 NBPF14 NACC2 NANOG NARF NAGLU NAMPT NAP1L5 NACAD NAV1 NAP1L1 NAT10 NAT14 NAT9 NAPG NASP NAV3 NAT1 NAA40 NANP NCAN NAGK NAA60 NAP1L2 CIAO3 NBPF4 NAA30 NAA50 NARS2 NADK NAPRT ICE2 NAIP NALCN NAGA NAIF1 NBEA NAB2 NANS NCAM2 NBL1 NACC1 NAPSA NBR1 NACA NAT2 NAGPA NAP1L4 NAE1 NAPA NAA16

Column: CIN-13-2014-021-s001.pdf-131-NCAPG
Genes (66): NCOA7 NCAPH2 NCKAP1L NCOR2 ANKRD30BL NDUFA8 NCKAP1 NCK1 KIZ NCOA6 NDC80 COXFA4L2 NCK2 NDUFA12 NCOR1 NCKIPSD NCDN NDST2 SPACA6 NDUFA3 NDFIP1 NCF1 NDRG2 NDUFA7 NDRG1 NDST3 MT-ND3 NDP NCLN NDUFA11 NCOA1 MT-ND2 NDUFAF2 NCAPH NSMCE3 NCF4 NCF2 NDUFA6 NDUFAB1 NCOA3 NCBP1 NDUFA2 NCOA2 NDUFA10 NDUFA5 NDST1 NCR3 NDE1 NCAPG2 NCOA4 NDRG3 NCSTN NDOR1 NDN NDEL1 NCR1 COXFA4 NDUFA1 NDST4 MT-ND6 NCBP2 NDUFA9 NDUFAF1 NDRG4 NDUFA13 NCOA5

Column: CIN-13-2014-021-s001.pdf-132-NDUFB1
Genes (70): NEUROG1 NEDD4L NDUFB4 NDUFV2 NEFH NDUFB7 NEIL1 NDUFB8 NSMF NDUFB3 NEU4 NETO2 NECAP1 NECAP2 NEK9 NEK11 NEK10 NEIL2 NEK6 NEURL2 NEK4 NDUFB11 NEU3 NDUFC1 NDUFS5 NEUROD6 NDUFS7 NDUFS3 NEU1 NECAB1 NEK8 NDUFS1 NET1 NEUROD2 NELL2 NEFL NECAB2 NEGR1 NEO1 NEK2 NEFM NDUFB9 NDUFV1 NETO1 NES NELL1 NDUFB2 NEDD4 NDUFB10 NEB NEK7 NDUFS6 NDUFS8 NEUROD4 NDUFB6 NDUFV3 NEBL NEDD9 NDUFS4 NECAB3 NDUFS2 NEIL3 NEUROD1 NDUFB5 NEK3 NENF NEDD8 NEURL1 NEDD1 NEK1

Column: CIN-13-2014-021-s001.pdf-133-NEUROG3
Genes (69): NGRN NFE2L3 NID1 NISCH NFYB NFKB1 NGFR NIN NFATC2 NICN1 NFKBIB NIPBL NFE2L2 NFKBIL1 NFASC NFKBIZ NINJ1 NFKBID NFRKB BEX3 NFXL1 NFKB2 NFE2 NGB NFIL3 NFYC NIPA1 NFU1 NFATC1 NF1 NHLRC3 NIPSNAP1 NFYA NFATC4 NFAT5 NGLY1 NINJ2 NIP7 NFX1 NHLH1 NFKBIE NGDN NIT1 SLC9B1 NFKBIA NF2 NHLH2 NID2 NIT2 NEXN NIPSNAP3B NHLRC2 NIPA2 SNU13 PSME3IP1 NKAIN1 SLC9B2 NFS1 NIPSNAP3A NFATC3 NFIA NIF3L1 NHP2 NFIB NFAM1 NFE2L1 NFATC2IP NHEJ1 TONSL

Column: CIN-13-2014-021-s001.pdf-134-NKAIN2
Genes (64): NLN NKX3-2 NKX2-1 NME6 NKD1 NLRP7 NMUR2 NKIRAS1 NLGN1 NLRP10 NLRP8 NKTR NLRX1 NKAIN4 NKX2-3 NME3 NLRP12 NKX6-2 NLRP1 NMBR NME4 NKRF NMI NKAIN2 NKX6-1 NMRAL1 NMT2 NLGN3 NKAP NMT1 NLGN4Y NLRP3 NME7 NKAPL NMNAT1 NMNAT2 NLRC5 NKG7 NMU NKD2 NLRP9 NLRP4 NKIRAS2 NLRP5 NLGN2 NLRP13 NLRP11 NKX6-3 NKX3-1 NMNAT3 NKX2-8 NLE1 NLRC4 NLRP14 NMD3 NLK NMUR1 NME1 NKX2-5 NLRP2 NKX2-2 NME2 NMB NME5

Column: CIN-13-2014-021-s001.pdf-135-NNAT
Genes (66): NOX4 NPC2 NOXA1 NOS1 NOVA1 NPB NOL11 NOTCH3 NOTCH1 NOS3 NPEPPS NOL7 NOD2 NPAS4 NOP56 NPFF NOVA2 NOLC1 NOS1AP NOX5 NOMO1 NOP10 NOL3 NNT NOC3L NOB1 NPAS1 NODAL NOD1 NOTCH2 NOTUM NOL4 GLYR1 NOL8 NOXO1 NOC2L NPAS2 NPFFR1 NPBWR1 NOL10 NOC4L NPC1L1 NOSIP NOSTRIN NPDC1 NOS2 NPBWR2 NPEPL1 NOX1 NOTCH4 NPC1 NOG NNMT NPFFR2 NPHP1 NOL12 NOP2 NIPAL2 NOL9 NOX3 NOL6 NPAS3 NOP16 NPAT NONO NOP58

Column: CIN-13-2014-021-s001.pdf-136-NPHP3
Genes (68): NPNT NRF1 NR2E3 NRBF2 NR1D1 NR4A3 NRBP2 NRBP1 NPM3 NR0B2 NRG2 NPPA NRIP2 NRN1 NR2C1 NR2C2 NPL NR3C2 NRGN NRL NRP1 NR1I3 NR1H3 NR3C1 NPY1R NPY NR1I2 NPY2R NPHS2 NPR1 NR1D2 NPTXR NR2F2 NR1H2 NPSR1 NRSN1 NRG1 NR1H4 NRG4 NPTN NPR3 NR2F1 NPPB NR2E1 NPHP3 NRM NPSA NRIP3 NQO1 NPHS1 NRAP NR4A1 NPTX2 NPM1 NPLOC4 NR2C2AP NR6A1 NPVF NPHP4 NRSN2 NRCAM NPY5R NPTX1 NRP2 NRAS NPM2 NRG3 NRIP1

Column: CIN-13-2014-021-s001.pdf-137-NRTN
Genes (69): NT5DC2 NTAN1 NRXN3 NUB1 NT5DC1 NUDT11 NSUN2 NRXN1 NSFL1C NT5C1A NTN1 NSMAF NSMCE1 NTS NUDT19 NTRK3 NTF3 NUDT16 NSMCE2 NRXN2 NSD1 NSUN5 NSMCE4A NTRK1 NUDT14 NUCB1 NUDT1 NTN4 NUBPL NUDT18 NUBP2 NT5C3A NT5C1B NUDT16L1 NUDCD3 NSUN6 NUDT15 NUAK1 NUDCD1 NT5M NUDT10 NUDT2 NT5C2 NTHL1 NTN3 NUCKS1 NTSR2 NUDC NTF4 NSUN7 NTM NUDCD2 HMGN5 NUCB2 NSF NT5E NTNG1 NT5C NUBP1 NUAK2 NT5DC3 NSDHL NSUN3 NUDT12 NTRK2 NUDT13 NTSR1 NT5C3B NTNG2

Column: CIN-13-2014-021-s001.pdf-138-NUDT21
Genes (73): NUDT6 OAZ1 NUP85 NUDT8 NXT1 NUP93 OASL NXPH3 NUPR1 OAS2 OAZ2 OBP2B OAZ3 OAT OBSCN NXT2 NXPH1 ODC1 STN1 NUTF2 OCIAD2 NUP43 NUSAP1 NUDT3 NUMBL OAS3 OCIAD1 NXN NUP107 OAS1 OCEL1 NUP54 OCRL NUP42 NABP1 NVL NXF2 ODF1 NUP35 NYX NUDT7 NUP37 NUP153 NUMB NUP214 NUDT9 OCLN NUP58 NXF1 NUDT5 NUP88 NUP62 OBP2A NUP155 ODF2 NUS1 NUP133 NUMA1 OCM2 NUP50 NXF3 NUF2 NUFIP1 ODAM NUDT4 OCA2 OAF NUP160 NUP98 NUP62CL NXNL1 NUP210 NABP2

Column: CIN-13-2014-021-s001.pdf-139-ODF2
Genes (73): ODF4 TENM1 OPRD1 OR10H5 OPN1MW OGDH OPHN1 OPLAH OR10H1 OPALIN OPA1 OR10AG1 OGG1 OR10H3 OGT OR10K1 OLFML1 OPA3 OGN OR10T2 OR10J5 OMD OPCML OFD1 OR10A5 OMG OLFM2 OR10AD1 OMA1 OR10G7 CIMAP1A OGFOD2 ONECUT1 OPN4 OR10A3 OPN1SW OPTC OR10H4 OGFOD1 OR10G3 OPN1LW OR10G8 ONECUT2 OIT3 OPTN OR10A4 OR10G2 OLAH OPRK1 OGDHL OLFML3 CIMAP1C OGFR OMP OLFM3 OLFML2B OLFML2A OR10H2 OR10C1 OR10J1 OLIG1 OLFM4 OLFM1 OIP5 OR10K2 OR10R2 OGFRL1 OPN3 OLIG2 OR10A7 OR10S1 TENM4 OPRL1

Column: CIN-13-2014-021-s001.pdf-140-OR10V1
Genes (77): OR2T2 OR2D3 OR1L4 OR2J3 OR1Q1 OR1J2 OR2C1 OR12D2 OR13C9 OR2A2 OR2L13 OR1N1 OR2T5 OR1B1 OR1N2 OR1A1 OR2S2 OR13D1 OR2A12 OR1C1 OR1A2 OR2B11 OR14C36 OR2AE1 OR2L2 OR13G1 OR2F2 OR2M7 OR1D4 OR10W1 OR2A7 OR13C4 OR11H4 OR2A1 OR1F1 OR1E2 OR2A14 OR1J1 OR1G1 OR1M1 OR2H1 OR2T4 OR10Z1 OR13F1 OR1L1 OR11G2 OR11H6 OR1L3 OR2T34 OR11A1 OR1S2 OR1D2 OR11L1 OR14A16 OR2T11 OR2C3 OR2K2 OR2B2 OR13H1 OR13C8 OR1L6 OR13A1 OR12D3 OR2J2 OR13C5 OR1K1 OR2T12 OR14J1 OR2D2 OR1L8 OR2A25 OR1J4 OR2F1 OR2L3 OR11H1 OR2T10 OR2G3

Column: CIN-13-2014-021-s001.pdf-141-OR2T8
Genes (76): OR4D9 OR4M1 OR4Q3 OR51E1 OR4F15 OR52E4 OR51E2 OR4P4 OR4A16 OR2V2 OR4L1 OR51D1 OR4A47 OR4K17 OR4A15 OR51A7 OR4D1 OR51S1 OR3A2 OR4K13 OR52K2 OR51L1 OR2W1 OR52N2 OR51F1 OR4C13 OR4C46 OR51T1 OR52N5 OR4E2 OR4C3 OR4K15 OR4K14 OR52A1 OR4C6 OR4M2 OR51G2 OR52B4 OR52L1 OR52E6 OR52E8 OR4D5 OR51A4 OR4D10 OR52D1 OR4S2 OR52N1 OR51Q1 OR52M1 OR4K2 OR4D6 OR52J3 OR4S1 OR4N2 OR52B6 OR51B6 OR51M1 OR4K5 OR51A2 OR51F2 OR4C15 OR4K1 OR51B4 OR52B2 OR52H1 OR3A3 OR4F6 OR4D2 OR4A5 OR52N4 OR51I1 OR3A1 OR51I2 OR51B2 OR4B1 OR2Z1

Column: CIN-13-2014-021-s001.pdf-142-OR52R1
Genes (72): OR56B1 OR6T1 OR8D2 OR5D16 OR5B3 OR56B4 OR8B3 OR56A3 OR5B17 OR5A1 OR7G2 OR7A17 OR5D18 OR6Y1 OR8D1 OR5P2 OR7D4 OR5AU1 OR8G1 OR8B12 OR7A5 OR8B8 OR6X1 OR5P3 OR7E24 OR5T3 OR7D2 OR5H2 OR7G3 OR5M9 OR6Q1 OR6B1 OR8B4 OR6V1 OR5L2 OR5V1 OR6M1 OR5M11 OR5M10 OR6B2 OR6A2 OR5AP2 OR5M3 OR6K2 OR8D4 OR5W2 OR8G5 OR52W1 OR5T2 OR6F1 OR5L1 OR5J2 OR5F1 OR8U3 OR5H6 OR5I1 OR8H1 OR8A1 OR5AR1 OR5D14 OR5M8 OR5T1 OR6C4 OR6K3 OR5C1 OR7C2 OR5AK2 OR6S1 OR6N1 OR5B12 OR5D13 OR5AS1

Column: CIN-13-2014-021-s001.pdf-143-OR8H2
Genes (71): OSBPL10 ORAI1 ORC4 OSGIN1 OSBPL1A ORC1 OTC OTOP2 OSR1 OSTN OTUD4 ORC2 OR9Q1 OTUD7B OR9I1 OSTC OTOP3 OSBPL5 OSGEPL1 OSBPL6 OSMR OTX1 OSTF1 OR8H3 OTUD7A SLC51A OSBPL2 ORC3 OSCAR ORAI3 OSBPL9 OSGIN2 OTOS OR8K1 OSTM1 OSGEP OTOA OTX2 ORMDL2 ORAI2 OR9A4 ORMDL3 OTOF OR9A2 OS9 OTUD3 OR8U1 ORM1 OSBP ORM2 OR8J3 OR8S1 OR9G4 OTUD6B OTOP1 OR8K3 OSBPL3 OR9K2 OSBPL8 ORC6 OSM OR8J1 OSBPL11 OTUB2 ORC5 OTOR ORMDL1 OSR2 OTUB1 OTP OSBP2

Column: CIN-13-2014-021-s001.pdf-144-OVCA2
Genes (68): P2RY13 OXGR1 PAH P2RY8 P2RY1 PABPN1 PABPC1 PABPC4 P4HB P2RY10 P4HTM PAFAH2 OXA1L P2RX4 PAICS OVGP1 P2RX3 PACS1 LPAR6 PACRGL OXNAD1 P2RX1 PACSIN1 P2RY4 OXT OXSR1 TP53AIP1 OVOL1 OVCH1 P4HA1 PAFAH1B3 PADI1 P2RY14 OVOL2 PACRG OXCT2 P2RY2 PADI3 PA2G4 P2RY12 PAIP1 P4HA3 OXR1 P4HA2 PABPC5 PABPC3 P2RX2 PACSIN3 P2RY6 PAF1 PAGE5 PAGE4 PADI4 P2RX5 PABPC1L2B OVCH2 P2RX7 PAFAH1B1 PAAF1 PAG1 PAIP2 OXER1 OXSM OXTR PADI2 PAFAH1B2 PAGE1 OXCT1

Column: CIN-13-2014-021-s001.pdf-145-PAK1
Genes (67): PAM PAQR6 PRKN PAK6 PARD3 PARG PARP12 PALLD PARP9 PARVB PAOX PATE1 PAQR4 PARVG TENT2 PARP1 PANK1 PLPPR5 PARP11 PAPSS2 PAX1 PARP6 PATL1 PAQR5 PAX2 PANX1 PAPPA2 PANK4 PANX2 PARP15 PARP3 PAPPA PAWR PARD6A PAK5 PAK3 PATZ1 PARP4 PANK3 PARP2 PAPLN PAK1IP1 PAX3 PALMD PARP16 PAQR3 PASK PARN PALB2 PARD6B PANX3 PAPOLA PARS2 PARD6G TENT4B PAN2 PARP10 PAPSS1 PARK7 PAPOLG PALM PAK4 PARVA PAQR8 PALM2AKAP2 PASD1 PAQR7

Column: CIN-13-2014-021-s001.pdf-146-PAX3
Genes (69): PCDHAC2 PBOV1 PCDHB5 PC PBX2 PCDHB1 PCID2 PCDHB10 PCDHB7 CDHR2 PAXIP1 PCDH1 PBXIP1 PCGF3 PCBP4 PCDHB6 PCK1 PCDHB3 PCIF1 PBX3 PCDHB2 PCDHB12 PAX6 PCMTD1 PBK PCBP2 PAX8 PCBD1 PCLO PCDHB14 PCF11 PAX4 PAX5 PCDH7 PCDH11Y PCGF5 PCDH12 PCDH8 PCDHB9 PCDH15 PCGF2 PBX4 PCDHB11 PCK2 PCBD2 PAX9 PCCA PCDH19 PCDHB4 PCDH18 PCBP1 PCDHB15 PCBP3 PCDH20 PCDHB13 CDHR1 PCDH17 PCDH11X PCGF6 PCDHGA8 PCMT1 PBRM1 PBX1 PBLD PCDHB8 PCM1 PAX7 PCDHB16 PCGF1

Column: CIN-13-2014-021-s001.pdf-147-PCMTD2
Genes (65): PDCD1LG2 PCYOX1L PDE6B CDK16 PDE6H PDCD2 PDCD5 PDE10A PDC PCYOX1 PCSK6 PDCD4 PCSK2 PCNX2 PCTP CDK18 PDE2A PCNT PDE6C PDE6D PDCD10 PCSK7 PCOLCE PDE11A PCP2 PDE6A PDCD7 PCSK9 PCNX1 PDE8A PDE4C PDCD1 PDE7B PCYT2 PDE1A PDCL3 PDCD6IP PDCD6 PCSK1 PDCD2L PCP4 PDCL PDE7A PCSK4 CDK17 PDE3A PDE6G PDE3B PDE5A PCNA PDE4D PDE1C PDE4DIP PCYT1A PCSK1N PDE4A PDE4B PDCL2 PDE12 PCYT1B PCSK5 PDAP1 PCNX3 PCNP PDE1B

Column: CIN-13-2014-021-s001.pdf-148-PDE8B
Genes (69): PENK PDZD2 PEA15 PDPN PDE9A PECAM1 PDIA4 PDGFC PDHB PER1 PDZD7 PDP2 PDLIM7 PDZRN3 PDZD8 PDIK1L PDX1 PELP1 PDS5B PDK1 PDLIM4 PECR PEF1 PDGFD PDPK1 PELO PELI1 PDGFRA PDZD4 PDHA1 PDYN PDXDC1 PDZK1IP1 PDHA2 PELI3 PDZD11 PEPD PDLIM5 PDLIM1 PDIA5 PDLIM2 PDIA6 PDGFRL PDPR PELI2 PDK2 PDGFRB PDSS2 PDS5A PDXP PEG10 PDXK PDIA2 PEMT PDGFA PEBP1 PDK4 PDK3 PEBP4 PDRG1 PEAR1 PDSS1 NHERF4 ECI2 PDZK1 PDGFB PDLIM3 PDIA3 PDHX

Column: CIN-13-2014-021-s001.pdf-149-PER2
Genes (72): PGP CPQ PES1 PGM2L1 PEX7 PEX14 PEX5L PF4 PGBD4 PFDN5 PGM5 PGM1 PEX3 PFN1 CDK14 PGLYRP4 PEX11B PGM3 PFDN1 PGK2 PFKP PGA3 PGBD1 PFKFB4 PEX16 PEX11A PGGT1B PGAM5 PGLYRP2 PER3 PEX13 PGAM1 PGBD3 PEX19 PGLS PERP PGD PFDN2 PEX11G PGM2 PFKFB1 PEX6 PGBD5 PEX5 PFKM PHACTR2 PGAM2 PGAP3 PFKL PGLYRP1 PEX26 PGRMC1 PEX12 PF4V1 PFKFB2 PGC PEX10 PGLYRP3 PFDN6 PFN4 GATB PGF PFKFB3 PGS1 PGRMC2 PGPEP1 PEX1 PGBD2 PGK1 PFDN4 PGAP1 PHACTR3

Column: CIN-13-2014-021-s001.pdf-150-PHACTR4
Genes (67): PI4KB PHKA2 PHRF1 PHYHIPL PHC3 PHPT1 PHF14 PHLDB1 PHKG2 PHF12 PHOX2A PHKB PHC1 PHF20 PHF13 PHEX PHF10 PHF19 PI16 PHLDA2 JADE1 PHF23 PHLDB2 PIAS2 PHAX PHF21A PHF5A PHOX2B PHOSPHO2 PI4K2B PHTF1 PI3 PHF1 PHF21B PHF7 PHYHIP PI4K2A PIAS3 PHF8 PHLDA3 PIAS4 PHF11 PHOSPHO1 JADE3 PHYH PHIP PHF6 PHKA1 PHC2 PHACTR4 PHB2 PHLPP2 PHF3 PHF2 PHTF2 PHB1 PHYHD1 PIAS1 PHLDA1 PHF20L1 PHKG1 JADE2 PHLPP1 PIBF1 PHGDH PI4KA PI15

Column: CIN-13-2014-021-s001.pdf-151-PICALM
Genes (66): PIGZ PIGP PID1 PIK3CD PIGG PIK3CA PIM3 PIGQ PIKFYVE PITPNA PIGN PIN4 PIK3CG PITPNM2 PIGO PITPNC1 IPCEF1 PIM2 PITPNM1 PIN1 PIK3C2B PIGW PITPNB PICALM PIM1 PIK3R2 PIGB PIGY PIH1D2 PILRA PINX1 PIK3R5 PIGL PIGF PIGR PIP5K1A PIK3C3 PIF1 PIGM PIR PIH1D1 PIGA PICK1 PIGU PIGS PIP4K2B PIP4K2C PIK3R4 PIK3AP1 PIK3R1 PIGH PIGK PILRB PIGX PIP4K2A PIK3C2A PIGT PIP5K1C PIK3IP1 PIPOX PINK1 PIGV PIGC PIK3CB PIP PISD

Column: CIN-13-2014-021-s001.pdf-152-PITPNM3
Genes (71): TINCR PKD1 PKHD1L1 PJA1 PLA2G7 PLCD3 PLAC8 PLA2G2E PLA2G3 PKHD1 PKD2L2 PLA2G1B PKIB PKP3 PKD2 PKD1L2 PLA2G4F PLCB1 PIWIL2 PLAGL2 PKNOX1 PKIA PLCB3 PITX2 PLA2G4C PLA2R1 PLAAT3 PKDREJ PLAGL1 PLA2G5 PKNOX2 PIWIL1 PIWIL4 PLAA PKN1 PLA2G15 PLA1A PKP1 PKMYT1 PLA2G2A PJA2 PLA2G6 PLA2G2D PLAT PITX1 PKP4 PKD1L1 PLAU PKN2 PLA2G4A PKN3 PKD2L1 PLAC1 PLCD1 PITX3 PLB1 PLA2G2F PLCB4 PITRM1 PKLR PLA2G4E OOSP2 PKP2 PKIG PLA2G4D PLA2G12B PLAG1 PLA2G12A PLAUR PKM PLCB2

Column: CIN-13-2014-021-s001.pdf-153-PLCD3
Genes (69): PLCXD3 PLK3 PLLP PLEKHF2 PLVAP PLCH2 PLCXD2 PLEKHG4B PLEKHM1 PLD4 PLXDC2 PLSCR4 PLD2 PLIN1 PLCXD1 PLP1 PLEKHB1 PLN PLOD2 PLCE1 PLEKHB2 PLEKHF1 PLD3 PLEKHO2 PLXNA3 PLEC PLS1 PLEKHH1 PLXNA1 PLEKHO1 PLXNA2 PLGLB1 PLXDC1 PLEKHA8 PLS3 PLSCR2 PLEKHA5 PLOD1 PLOD3 PLCD4 PLEKHJ1 PLK2 PLEK PLK4 PLRG1 PLEKHG3 PLEKHA4 BLOC1S6 PLD1 PLEKHA3 PLG PLCL1 PLSCR3 BPIFA1 PLSCR1 PLEKHN1 PLEKHA1 PLEKHH3 PLP2 PLTP PLCG2 PLEKHA6 PLCG1 PLD5 PLK1 PLCH1 PLEK2 PLEKHG5 PLCL2

Column: CIN-13-2014-021-s001.pdf-154-PLXNA4
Genes (67): POGZ PNCK PMPCB PNMA6A PMAIP1 PMM2 POLA1 POGK PNKD PMP2 PML PNRC1 PMFBP1 POLE3 PM20D1 PLXND1 PNMA2 PNPLA6 POFUT1 PNLIP POLD2 POLDIP3 PNPLA2 PMCH PNPLA4 PMPCA PMM1 PODN PLXNB2 PODXL PNLIPRP2 PODXL2 PNPT1 PNPLA8 PNPLA7 PMF1 PRSS53 PNMA3 PMEPA1 PLXNC1 PNMA1 PMP22 POF1B PNPLA3 PNRC2 PMS1 PNMA5 POLA2 POLD1 PMVK POLD4 PNPO POLE2 POLB PNMA8A PNMT PNLIPRP1 POFUT2 PMS2 PNKP PNOC PLXNB1 PLXNB3 PNN POLE PNLIPRP3 POLDIP2

Column: CIN-13-2014-021-s001.pdf-155-POLE4
Genes (72): POLR2J2 PON2 POP1 PPA1 POLR2K PORCN POLR1D POMC POMP POLR3K PON1 POLR2E POMZP3 POPDC2 POU1F1 POLI POLR2H POU3F1 POPDC3 POLR2B POLG2 POP5 POU2F3 POMGNT1 POP4 POLR3E POLR3C PON3 POSTN POLH POLR3H POLL POT1 POMT2 POU4F3 POLR2F POLR1C POR POLE4 POP7 POU4F2 POU2AF1 POLR3GL POU5F2 POU6F2 POLR1A PPA2 POLR3F POLR2J POLM POLQ POLR2L POLR2A POLR3B POU5F1 TENT4A POLR2G POTED POLRMT POU4F1 POLR2D POLR3G POLR1B POLR3D POLR1E POU2F2 POMT1 POLR2I POLK POU6F1 POLG POLR3A

Column: CIN-13-2014-021-s001.pdf-156-PPAN
Genes (67): PPM1J PPM1M PLPP3 PLPP7 PPIH PPP1R16A PPP1R10 PPME1 PPP1R1C PPIL6 PPP1R12B PPBP PPP1R14A PPP1R15B PPM1F PPM1G PPFIA1 PPEF2 PPP1CA PLPP5 PPP1R13L PPP1R14D PPM1D PPARA PPEF1 PPP1R14B PPIL1 PPP1R15A PPCS PPP1R13B PPFIA2 PPP1R1A PPP1R2 PPM1A PPP1R12C PPARGC1B PPL PPP1R16B PPP1CC PPIL4 PPP1R1B PPARD PPM1B PLPP1 PPHLN1 PPP1CB PPAT PPIF PPP1R11 PPIL2 PPM1E PPIA PPIG PPID PPFIBP1 PPIB PPP1R14C PLPP2 LRR1 PPARGC1A PDP1 PPAN-P2RY11 PPFIBP2 PPIC PPP1R12A PPIL3 PPM1L

Column: CIN-13-2014-021-s001.pdf-157-PPP1R2P9
Genes (69): PPP2R3C PPP1R3F PPP4R2 PRCC PRB3 PPP2R5C PRAMEF8 PPP1R8 PPWD1 PPP2R1A PPP2CB PPP2R5E PPP1R3B PRB4 PRCP PPP1R9A PPP3CB PPT1 PPP2R5D PPP2R5B PRAP1 PRB1 PRAM1 SLC66A3 PRAG1 SLC66A1 PRDM16 PRDM2 PPP4R4 PRDM1 PPP2R2B PQBP1 PPP1R7 PRAMEF1 PPP2R3A PTPA PPP2R3B PRAF2 PPP1R3C PPP2R2D PPP2R2C SLC66A2 PRAC1 PPP2R5A PPP2R1B PRAME PRDM10 PPP3R1 PPP4C PRDM14 PPP4R1 PPTC7 PPP5C PPP6C PPP1R9B PPP1R3A PRDM15 PRAMEF2 PRDM12 PPY PRDM13 PPP3CC PPP3R2 PRC1 PPRC1 PPP2R2A PPP2CA PPP1R3D PPT2

Column: CIN-13-2014-021-s001.pdf-158-PRDM4
Genes (67): PRLHR PRKG2 PRF1 PREB CAVIN3 HELZ2 PRKRIP1 PRKAR1A PRDM7 PRDX4 PRKDC PRKG1 PRL PRKAB1 PRDX3 PRKCB PRKCA PRKX PRKAB2 PRDX6 PRKACB PRKCSH PRKCI PRKAG2 PRKCH PRDM5 PRKAR1B PRH2 PREX2 PREPL PRKAA2 PRKCG PRDM9 PRIM2 PRKAG1 PRG3 PRKD2 PRKCE PRLH PRDM8 PRICKLE3 PRKCQ PRKCD PREP PRKCZ PRKACA PRKD3 PRIM1 PRG2 PRKRA PRKAR2B PRDX5 PRDX1 PRIMA1 PRKAA1 PRKD1 PREX1 PRDX2 PRKAR2A PRELP PRKAG3 PRG4 PRICKLE1 THAP12 PRELID1 PRKACG PRELID2

Column: CIN-13-2014-021-s001.pdf-159-PRLR
Genes (68): PRMT8 PROX1 PRPF3 PRR3 PRNP PROCA1 PRR12 PROM2 PRRG4 PDPK1 PRPF40A PRPF38B PRR4 PRR18 PRMT7 PRMT2 PRRC1 PROS1 PRPF6 PRPF19 PRODH2 PRRT2 PRMT6 PRRT1 PRR13 PRPS1 PRMT3 PRR5 PROCR PRR16 PRPSAP2 PRPF39 PRPF18 PROKR1 PRPF4 PROK1 PRMT1 PRRG2 PRPH PRPF40B PRPS2 PRR14 PRPSAP1 PRR15 PRM1 PRM3 PRPS1L1 PRMT5 PRPF8 PRR11 PRP4K PROP1 PRODH PROK2 PROKR2 PRPF31 PRPF38A PROX2 OPRPN PRR7 PRRG3 PRRG1 PROM1 PRND PRM2 PROC PLPBP PROZ

Column: CIN-13-2014-021-s001.pdf-160-PRRT3
Genes (69): PRX PSG6 PSMB5 PRSS1 PRSS16 PSAT1 PSENEN PSMB9 PRRX1 PSMC6 PSEN1 PSD4 PSMB2 PSMA4 PSMC5 PSMB10 TMPRSS15 PSMB7 PSG1 PSMB3 PSG2 PSMB8 PSD2 PRSS8 PSD PSD3 PRSS3 PRTFDC1 PSG4 PRRX2 PSMA2 PSMA8 PSMA1 PSAP PSKH2 PRTN3 PSCA PRSS12 PRSS23 PSAPL1 PSMA3 PSMA6 PSMC2 PSG3 PSMB11 PSEN2 PSG8 PRSS27 PSMC3 PSKH1 PSG5 PRSS35 PSMB4 PSMC1 PRSS2 PRSS22 PSMC3IP PSIP1 PSMC4 PSMB6 PRSS33 PSG11 PSMA7 PSMA5 PRSS21 PSG9 PSMB1 PRY2 PRUNE1

Column: CIN-13-2014-021-s001.pdf-161-PSMD1
Genes (70): PTER PSME2 PSORS1C2 PTH1R PTCH2 PTMA PSME3 PSMG1 PSTK PSPC1 PTOV1 PTHLH PTCD3 PSMD9 PSMF1 PSMD4 PTGIR PTK7 PTH2 PTGS2 PTGFR PTGER4 PTGES PSMD2 PTGDR PTGER1 PSMD8 PTMS PTGDS PTN PSMD10 PTEN PTH2R PSMD5 PSMG2 PSRC1 PSMD12 PSORS1C1 PTGIS PTDSS2 PSTPIP2 PSME1 PTK2 PTAFR PSMG3 PSMD11 PSPN PSMD6 PTGES3 PSMD14 PSTPIP1 PTCHD1 PSMD13 PTK6 PTCD2 PTBP1 PSMD7 PTDSS1 PTGER2 PSPH PSME4 PTBP2 PSMD3 PTCD1 PTK2B PTGS1 PTGES2 PTGER3 PTH PTGR2

Column: CIN-13-2014-021-s001.pdf-162-PTP4A1
Genes (65): PUS7L PTPRO PTPN18 HACD4 PURG PUS7 PTPRA PTP4A3 PTPRR PTPRB PTRH1 HACD2 PTPN23 PTPDC1 PTPRE PVALB PTPRT PUM2 PTPRH PTPRG PTPN4 PTS PUS1 PTRH2 PTTG1IP PTPN22 PTPRJ PUS10 PTPN13 PTTG1 PTPRF PTPMT1 PTPN9 PTPN2 CAVIN1 PTPRM PURA PTP4A2 PTPN6 PTPRS PTPRN2 PTPN20 PTTG2 PTPN21 PUSL1 PTPRCAP PUF60 PTX3 PTPRU PTPN11 PTPRK PURB HACD3 PTPRN HACD1 PTPN1 PTPN3 PTPN7 PTPN14 PUM1 PTPRZ1 PTPN5 PUS3 PTPN12 PTPRC

Column: CIN-13-2014-021-s001.pdf-163-PVR
Genes (62): PYGM QSER1 RAB11FIP4 R3HDML RAB10 QRSL1 PXK PXN PXMP2 PEX2 R3HDM2 RAB18 QPCT NECTIN3 PYCARD RAB14 QSOX1 RAB17 QTRT2 RAB22A NECTIN2 PXMP4 QRICH1 RAB11FIP5 NECTIN4 RAB20 PWP2 RAB11B QTRT1 RAB11FIP2 PYROXD1 PYDC1 PVRIG PWP1 PYY PYGL QDPR QRFPR PXDN PYGB RAB23 RAB19 RAB1A QKI RAB1B QRICH2 PYGO2 RAB11FIP3 QPCTL PYCR2 R3HDM1 QPRT NECTIN1 PZP PYCR1 PYCR3 PXDNL RAB11FIP1 RAB11A RAB21 RAB12 RAB13

Column: CIN-13-2014-021-s001.pdf-164-RAB24
Genes (64): RAB38 RABL2B RAB29 RAB9A RABL3 RAB40B IFT22 RABEP2 RAC2 RAB36 RAB4A RABGAP1L RABGGTA RAB2A RAB4B RAB3GAP2 RAB35 RABEP1 RAB3IL1 RAB5C RAB28 RABAC1 RAB3A RAB7B RAB3GAP1 RAB27A RAB2B RAB43 RAC1 RABGEF1 RAB32 RABGGTB RAB25 RAB31 RAB40C RABGAP1 RABIF RAB40A RAB8A RAB3IP RAB5B RAB27B RAB37 RAB39B RAB9B RAB30 RAC3 RAB3D RABEPK RAB42 RAB3B RAB33A RAB33B RAB3C RAB7A RABL2A RAB34 RACGAP1 IFT27 RAB26 RAB5A RAB8B RAB6A RAB6B

Column: CIN-13-2014-021-s001.pdf-165-RACGAP1P
Genes (64): RAD9A RAD18 RAD21L1 RAD51 RALGPS1 RAMP3 RAI1 RALB RAP1GAP RANBP9 SLC50A1 RAD17 RAMP1 RAPGEF2 RAD54L2 RAD1 RAP2B RAD51AP1 RAD50 RALGPS2 RAE1 RAP1A RAD21 RANBP3 RAD9B RANBP17 RALY RAG1 RAP1B RAPGEF3 RAET1E RANBP6 RADIL RANBP2 RAPGEFL1 RAPGEF1 RAD54L RAD51C RANGRF RAMP2 RAN RAD51D RALGDS RAF1 RAI2 RANBP1 RAPGEF6 RAP2A RAPGEF4 RAD23A RALBP1 RAPGEF5 RAP1GDS1 RAD23B RANGAP1 RAG2 RAD54B RAPH1 RAD51B RALA RAP2C RAD52 RANBP3L RAI14

Column: CIN-13-2014-021-s001.pdf-166-RAPH1
Genes (67): RASSF4 RBM15 RBBP6 RASA3 RAPSN RASL10B RBM14 RASGRP1 RBKS RARRES1 RBAK RBL1 RBM15B RASD1 RASGEF1B RASD2 RASL10A RARG RASAL1 RBM17 RASGRP4 RASGEF1A RASA4 RBM11 RASSF2 RASSF6 RASSF3 RASA2 RASGEF1C RASAL3 RASSF7 RARS1 RARRES2 RB1 RASL11B RARS2 RASSF9 RBM12 RBBP4 RBBP9 RB1CC1 RBM19 RAX2 RBCK1 RASGRF2 RASAL2 SCAF8 RBBP7 RASA1 RARB RASSF8 RASGRP2 PLAAT4 RBBP8 RASIP1 RASL12 RBM10 RBM18 RASEF RASL11A RASSF5 RBL2 RASSF1 RBBP5 RASGRF1 RASGRP3 RAVER2

Column: CIN-13-2014-021-s001.pdf-167-RBM22
Genes (73): RCAN2 RDH14 ESRP1 RBPJL RCOR2 RBM23 RBM4 NELFE RBM42 RDH16 RBM3 RCAN1 RBMY1B RBX1 RBMX RECQL4 RBM45 RBM27 RECK RBP5 RDH8 RBMS2 RCN2 RBM28 RCN3 RCE1 RBM39 RBP4 RBMS1 RBM25 RBPMS2 RBM33 RCOR1 RBM8A RBPMS RC3H1 RCC2 RECQL5 ESRP2 RCL1 RBM5 RBM24 RDM1 RBPJ RCHY1 RBM7 RBP1 RDH12 RBM47 RECQL RCSD1 RBP2 RBP7 RBM41 RCCD1 REEP1 RDH13 RBMXL2 RCAN3 RBFOX2 RCBTB2 RBMX2 RBM26 RBM4B RDH11 RBM6 RDX RBM38 RDH5 RCOR3 RC3H2 RCBTB1 RBMS3

Column: CIN-13-2014-021-s001.pdf-168-REEP2
Genes (67): RELN RFPL2 RFX1 REPS2 REPS1 RFC1 RENBP RETN REG3G REM1 TRMT10C REEP5 REV3L RFFL RFX4 RFTN2 RELL2 REL RFESD COP1 REG1A REG3A RFNG REEP4 RFC5 REM2 TRMT10A RFWD3 REP15 REPIN1 RERG RERGL RFK RFC2 RETNLB REG4 RFC4 RFPL4A REXO4 REN RERE RFXAP RFX2 RETSAT RET REST REXO2 RFC3 REV1 RGL2 RTL9 RER1 RGL1 RFPL3 RFX7 RELA RELT RELB RFX3 REEP6 REG1B RFPL1 RFT1 RFX5 TRMT10B RFXANK REEP3

Column: CIN-13-2014-021-s001.pdf-169-RGL3
Genes (66): RGS9 RHOQ RHCG RHOBTB2 RGS6 RGS8 RHBG RHOA RHPN1 RGS3 RGS18 RGS5 RHBDL1 RGMA RHOT2 RHBDD2 RHOD RGS7 RHOBTB1 RGS17 RHOXF1 RHOH RGP1 RHOJ RGS12 RGS2 RGS10 RGS19 RGMB RHCE RHBDL2 RGS14 RHBDD3 RHD RHOF RGS20 RHEB RHOC RHOG ARHGEF28 RHOT1 RHOB RHAG RHBDD1 RGS4 RGS22 RGS13 RHBDL3 RGSL1 RGR RHBDF1 RGN RHOXF2B RHEBL1 RGS11 RHOBTB3 RHOXF2 RHBDF2 RHOV RHO RGS7BP RGL4 RHOU RGS1 RGPD5 RGS16

Column: CIN-13-2014-021-s001.pdf-170-RHPN1
Genes (67): RND1 CLVS1 RHPN2 RILPL2 RNASEH2A RING1 RIF1 RIN1 RMND5A ARHGAP32 RIC3 RIOK3 RNASEH2B RIPK1 RNASE11 RIT1 RIMS3 RIPK2 RNASEL RIMKLA RINT1 RIMS2 RNASE3 RIT2 RIPPLY2 RNF111 RILP RNASET2 DROSHA RMI1 RNASE9 RLN1 RNF113A RMND1 RNASE2 RIC8B RLF RLN3 RIPK3 RND2 RNASE1 RNASE6 RIBC2 RNASEH2C RNF112 ARHGAP44 RNASE7 RNF103 RNASE4 RND3 RIOK1 RIPK4 RNF10 RLBP1 RNASEH1 RICTOR RIC8A RIN3 RNASE13 RIMBP3 RILPL1 RIN2 RLN2 RIOK2 RNF11 RMND5B RIBC1

Column: CIN-13-2014-021-s001.pdf-171-RNF114
Genes (71): RNF220 RNMT RNF182 RNF126 RNF183 RNF38 RNF43 RNF149 RNF207 RNF151 RNF41 RNF26 RNFT2 RNF19A RNF167 RNF166 OBI1 RNF181 RNF115 RNF141 RNF217 RNF2 RNF4 RNF208 ARK2C RNF133 RNPEP RNF31 RNF39 RNF185 RNPEPL1 RNF135 ROBO1 RNF19B RNF122 RNF186 RNF138 RNF123 RNF175 RNF25 RNF216 RNF139 RNF32 RNF7 RNF170 RNF125 ROBO3 RNH1 RNPS1 RNF144B RNGTT LAMTOR2 RNF44 RLIM RNF34 RNF20 RNF13 ROBO2 RNF145 RNF14 RNF6 RNF144A RNF40 RNF180 RNFT1 MRM3 RNF146 RNF130 RNF5 RNF17 RNF168

Column: CIN-13-2014-021-s001.pdf-172-ROBO3
Genes (52): RPA1 RPE RPL22L1 RPL13 RPGRIP1 ROPN1L ROR2 RPL21 RP2 RORA RPL13A ROPN1 RPH3A RPL18A RP1 KHDC1L RPH3AL ROM1 RPAP2 RPA2 RPL18 RPAP3 RPAP1 RP1L1 RPL10A RPGR RPL22 PTBP3 ROCK1 DPCD RPAIN RORC CELA2B RPA3 RPL10 RORB RPL23 ROGDI RPL12 ROMO1 RPL15 ROS1 RP9 RPL17 RPL14 ROR1 RPE65 RPIA ROBO4 ROCK2 RPA4 RPL10L

Column: CIN-13-2014-021-s001.pdf-173-RPL23AP13
Genes (75): RPL36 RPL39L RPS6KB2 RPL26 RPLP0 RPL6 RPL8 RPLP2 RPS14 RPN1 RPS5 RPL39 RPS27A RPS15 RPS4X RPL30 RPP14 RPL3 RPS6KA1 RPL3L RPS7 RPL37 RPS3A RPL5 RPP21 RPP25 RPL7L1 RPS12 RPL9 RPL4 RPS3 RPS19 RPS4Y1 RPSA RPS9 RPS6KA3 RPL31 RPL24 RPS6KA2 RPS29 RPS26 RPL32 RPRM RPS6KB1 RPS28 RPN2 RPS24 RPS2 RPL27A RPRD1B RPL28 RPS25 RPL36AL RPS6KL1 RPL7 RPP38 RPL35A RPS6KA5 RPRD1A RPL26L1 RPS27L RPL34 RPS4Y2 RPRD2 RPS6KC1 RPP30 RPL29 RPL27 RPS15A RPL36A RPS6KA6 RPS13 RPTN RPS6KA4 RPP40

Column: CIN-13-2014-021-s001.pdf-174-RPUSD1
Genes (70): RRP9 RUNDC3B RUFY1 RRP15 RSPO1 RSPRY1 RPUSD3 RRP12 RSRC2 RRN3 RPUSD4 RSPH3 RSBN1 DDI2 RRM2B RSRC1 RRP7A SNX29 RSPH1 RTN2 RTKN RTP1 RRP1B RTTN RSAD2 RRS1 RPUSD2 RTN4R RTCA RSPO2 RSL1D1 RRM2 RSAD1 RRAS2 RRAD RRAGB RS1 RTN1 RTN4 RRH RSPO3 RUNDC3A RRP1 RTN4IP1 RRAGC RTF1 RTN3 RSF1 RREB1 RSPH6A RUNX1 RUNDC1 RSPH14 RTN4RL2 CNOT9 RTBDN RTN4RL1 RRM1 RRAGA RUFY2 RTP4 RUFY3 RRBP1 RSU1 RSPH10B RUNX1T1 RTP3 RTKN2 RRAS RRAGD

Column: CIN-13-2014-021-s001.pdf-175-RUNX2
Genes (67): RYBP SAAL1 RYR2 RXRG S1PR3 SAA2 S100A1 RWDD4 S100Z RUNX3 S100A9 RXFP1 RWDD2A RYK SAMD13 SAA4 RWDD3 RUSC2 SALL1 SAMD10 S1PR2 SAMD3 RYR3 SAG RYR1 SALL4 S100A5 S100A11 RXRA S100A4 S1PR5 SACM1L S100P S1PR1 SAA1 SAMD14 S100A3 S100A10 SAFB2 RXFP3 RUVBL1 RWDD1 S100PBP S100A7 S100B S1PR4 SNTN SAC3D1 S100A16 RXFP2 S100A8 S100A6 SAMD4A RWDD2B SAMD4B SAE1 S100G S100A12 RUSC1 SAGE1 S100A2 RUVBL2 SACS S100A14 SAFB SALL3 S100A13

Column: CIN-13-2014-021-s001.pdf-176-SAMD8
Genes (65): SAV1 SARS2 SCEL SART3 MSMO1 SAP30L SCARF2 SATB1 SCARA5 SCAPER SAR1B SCARF1 SCAMP5 SCG2 SCGB1D1 SC5D SBNO2 SCFD1 SBK2 SCAP SBK1 SAMHD1 SCAMP3 SCGB1A1 SCGB2A2 PPP6R3 SAR1A SCFD2 SBSN P3H4 SBF1 SCD SCG3 SCARA3 SBNO1 SCG5 SCARB2 SARDH SCCPDH PPP6R2 SAMM50 SCD5 PPP6R1 SASH3 SAP30 SCAND1 SART1 SCGB1D2 SCAMP2 SAP18 SAMD9L SAP130 SCGB3A2 SAMSN1 SCGB3A1 SBF2 SBDS SCAMP1 SCARB1 SAMD9 SAT1 SAP30BP SCGN SCGB1C1 SCAMP4
